Paper: PMC4748259
Source: Rummagene, which extracts columns of genes from supplementary tables. Genes are given as human symbols even where the study used another organism, and not in the table's order.

Column: srep20914.nxml--Gene
Caption: > 0.001, Supplementary Table 1. Allelic associations and minor allele frequencies were shown in **Table 2**  Allelic Association of SNPs in CFB-SKIV2L-TNXB-FKBPL-NOTCH4 Region with Neovascular AMD and PCVAMD-ControlP*CFBSKIV2LTNXBFKBPLNOTCH4CFHHTRA1
Genes (7): CFH, CFB, HTRA1, NOTCH4, FKBPL, TNXB, SKIC2

Column: srep20914.nxml--Variable
Genes (8): CFH, HTRA1, SKIC2, CFB, TNXB, FKBPL, OCA2, NOTCH4
